Source: Rummagene, which extracts columns of genes from supplementary tables. Genes are given as human symbols even where the study used another organism, and not in the table's order.

Genes (9): CST1, CST2, CST3, CST4, CST5, CST6, CST7, CST8, CST9
Column: 40360_2018_Article_217.nxml--Indicator_Item
Caption: a standardised functional accommodation for pharmacovigilance activities while 1 had non functional rooms and **2**  Analysis of WHO Core Pharmacovigilance Structural Indicators of the six tertiary hospitals in the South-South zone of NigeriaCST1CST2CST3CST4CST5CST6CP6a-e: Availability of relevant fields in standard ADR reporting form for a) medication error, b) counterfeit/substandard medicines, c) therapeutic ineffectiveness, d) suspected misuse, abuse, dependence on medicines, e) general public.aCST7CST8CST8a: for Medical doctorsCST8b: for DentistsCST8c: for PharmacistsCST8d: for Nurses/Midwives;CST9CST10

Paper: PMC5984375
